Paper: PMC5716587
Source: Rummagene, which extracts columns of genes from supplementary tables. Genes are given as human symbols even where the study used another organism, and not in the table's order.

Column: pone.0187290.s004.xlsx-darkturquoise_MM_GS_DE-Gene_in_darkturquoise_module
Caption: DE results for the steelblue and darkturquoise module are reported respectively in S2 and **S3**  Differential expression analysis results and genes’ module membership values for the darkturquoise network module.(XLSX)  Click here for additional data file
Genes (94): ABCB9, ADAMTS4, ADRA1A, AIPL1, ARGFX, ART3, BMP7, CA14, CABP4, CBFA2T3, CD276, CDH7, CFAP263, CFAP74, CHST6, CPT1C, CRIPTO, CTDNEP1, DGKB, DIPK2B, DNAJC22, DSG3, DYDC1, EFR3B, ELMOD1, FAM221A, FAT3, FBLIM1, FUT1, FUT6, GALNT15, GGT6, GLOD5, GTPBP3, HCAR1, HES2, HIF3A, HOATZ, IAPP, IL40, KCNE4, KCNJ11, KIAA1614, KIAA2012, KRT15, LMOD3, LMX1B, MAP1LC3C, MFAP5, MLXIPL, MRO, MS4A10, MSH5, MTMR2, MTRES1, MYH7B, OLFML2A, OR7D2, OSMR, PCDHB9, PDE4C, PDE6A, PLEKHH3, POPDC1, POU5F1, PPP1R13L, PROM2, PTPN14, RAB36, RAB3B, RAB42, SACK1D, SCN11A, SHOX, SIX4, SLC15A1, SLC36A3, SLC4A8, SLC6A11, SLC7A14, SRRM2, STAC2, STEAP2, STRIP2, TBXA2R, TNNI1, TRMT9B, TRPM3, TSGA13, TSPAN10, USHBP1, VSTM4, WNT7B, ZFP42

Column: pone.0187290.s003.xlsx-steelblue_MM_GS_DE-Genes_in_steeblue_module
Caption: The Full DE results for the steelblue and darkturquoise module are reported respectively in **S2**  Differential expression analysis results and genes’ module membership values for the steelblue network module.(XLSX)  Click here for additional data file
Genes (134): AGTPBP1, ALPK1, ANXA3, ARHGAP26, ARL11, ATF6, B4GALT5, BACH1, BID, BLTP3B, BRWD3, C9orf72, CACUL1, CCDC126, CCPG1, CD46, CD55, CD58, CDC42SE1, CEP63, CFLAR, CLEC4E, CLEC7A, CMTM6, COP1, CREBRF, CRK, CSF2RB, CTBS, CXCR1, CXCR2, CYB5R4, DENND5A, DHRSX, DYNC1LI1, ELF2, EVI2B, FAF1, FCGR2A, FCGR3B, FNDC3B, FPR1, FPR2, GK, GNG10, GSK3B, H3-3B, HBP1, HIPK3, HSD17B11, HSDL2, HYCC2, IFNAR1, IGSF6, IL13RA1, IL1R1, IL1RAP, IQGAP1, ITM2B, KAT6A, KBTBD2, KCNJ2, LAMP2, LBR, LIMK2, LITAF, LPGAT1, LRRK2, LSMEM1, LYN, MAP3K2, MAPK14, MARCHF7, MCL1, MDM2, MIA2, MKLN1, MNDA, MOSPD2, MSL1, MXD1, MXD3, N4BP1, NAMPT, NIBAN1, NRBF2, P2RY13, PAK2, PELI1, PHF20L1, PHF21A, PIAS1, PICALM, PPM1D, PPP1R15B, PPP1R3B, PPP3CA, PTEN, PTGS2, PTPN12, RAB18, RAB33B, RALB, RB1CC1, RESF1, RIT1, RNF13, RNF141, RNF149, RNF24, RRM2B, SBF2, SDCBP, SKAP2, SLC9A8, SOD2, SP1, SPOPL, SRGN, ST8SIA4, STK38L, STX3, TET2, TLE4, TLR1, TLR4, TLR8, TOPORS, TUT7, VNN2, YIPF4, ZFP36L1, ZFYVE16, ZNF230
